Paper: PMC5472867
Gene lists read by software from the paper's tables and supplementary files (Rummagene). Names were converted to human gene symbols, whatever the organism studied; row order is not kept.

Column: 12918_2017_437_MOESM1_ESM.txt--Official_Symbol
Caption: we collected evidences for promising associations between these genes and breast cancer from GeneRIF [**1**]  All collected annotations and evidences for associations between top 20 ranked candidate genes and breast cancer. (TXT 622 kb)
Genes (20): BCL10, BRCA1, CALM1, CDKN2A, E2F1, E2F4, FANCG, FGFR3, GORASP2, KIT, MDM2, MLH1, MSH2, PMS1, PMS2, RAD51C, RAD51D, RB1, STK11, TPX2
